Source: Rummagene, which extracts columns of genes from supplementary tables. Genes are given as human symbols even where the study used another organism, and not in the table's order.

Genes (576): A4GNT, ABI3BP, ACAD10, ACE, ACOX1, ACTN2, ADAD2, ADAMTS15, ADAMTS19, ADAMTS5, ADAMTSL1, ADAMTSL4, ADAR, ADCY5, ADGRV1, ADRA2A, AFF1, AGAP4, AGAP5, AGPAT2, AGPAT5, AHNAK2, AIP, AIPL1, AKAP3, ALDH1L1, ALK, ALKBH4, ALOXE3, ANKRD2, ANKRD33, ANKRD40, ANXA9, AOC3, APBB3, APC2, ARAP3, ARHGAP31, ARMCX3, ASH1L, ASL, ASXL1, ATG101, ATP1B4, ATP2B1, ATP7B, ATR, ATXN1, B3GALT5, B3GNT6, B4GALNT3, B4GALNT4, BAHCC1, BANP, BCAS3, BIRC6, BMS1, BRD1, BRI3BP, BTBD16, BTNL8, C11orf24, C1QTNF7, C22orf15, C2orf72, CABP1, CACNB1, CAD, CADPS, CAMKMT, CCDC180, CCDC40, CCDC81, CCHCR1, CCNL2, CCPG1, CCT6B, CD48, CD80, CD86, CDC27, CDK12, CDON, CEP250, CFAP44, CFAP46, CFHR3, CHERP, CHFR, CHRNB4, CIBAR2, CILP, CLCN2, CLEC18B, CLEC9A, CNGB1, CNKSR1, CNPY2, COL14A1, COL24A1, COQ7, COX10, CPN2, CPPED1, CRELD2, CROCC, CRTC2, CRYBA4, CSTF3, CUBN, CXCR1, CYP11B2, CYP21A2, CYP4A22, DAAM2, DARS1, DBH, DBX2, DCN, DDX1, DEPDC5, DHX29, DIAPH1, DLX2, DNAAF4, DNAH1, DNAH6, DNAH9, DNAJB4, DNAJB8, DNASE1, DNM1L, DST, DTNA, DVL2, DYM, DYNC1H1, DYRK1B, DYSF, EED, EEFSEC, ELFN2, ELOVL3, EMSY, ENAM, ENTREP1, ENTREP3, EPHB1, EPHB3, EPS8, ERVV-1, EVPL, FAM170A, FAM53A, FAM86B2, FASN, FASTKD2, FASTKD4, FBLN2, FBXO43, FCN3, FCRL3, FHOD3, FIBIN, FICD, FLAD1, FLG, FLG2, FLNA, FLNC, FOXA1, FOXD4L1, FOXI2, FOXK2, FOXR2, FREM1, FREM2, FRMD4A, FRY, GAGE1, GALNT4, GARIN3, GBP5, GJB4, GLI1, GLIS3, GLP2R, GLT6D1, GNB3, GNB4, GP1BA, GPR149, GPR179, GRM3, GSAP, GSDMC, GYS2, H2AC6, HAND2, HCAR2, HDAC6, HDAC7, HELZ2, HINFP, HLA-A, HLA-DPB1, HMCN1, HPS5, HRNR, HROB, HSD17B14, HSDL1, HSF5, HSPA12A, HSPG2, HTR5A, IARS2, ICAM5, IFNA13, IGFN1, IGSF10, IGSF8, IKZF3, ILDR1, INPP5J, IRS1, ITGA1, ITGB3, ITPKB, JCAD, JMJD4, KANK1, KAT6A, KATNIP, KAZN, KCNB2, KCNG4, KCNH1, KCNQ3, KCNT2, KCNU1, KCNV2, KDM4E, KDM6B, KIAA1958, KIF21A, KIRREL3, KLF17, KLHL10, KMT2C, KRT31, KRT6A, KRT9, KRTAP9-8, KSR2, LAMB2, LAMC3, LARGE1, LCOR, LCP2, LDAH, LDLRAD2, LIN28B, LIN9, LIPC, LIPG, LOXHD1, LPIN2, LRP5, LRRC37A3, LVRN, MAGEB2, MAGEC1, MAN2B2, MAP10, MAP1A, MAP7D2, MAST1, MAST2, MCF2L, MDGA2, MEP1B, MEPCE, MESP1, MFHAS1, MIA2, MKI67, MKRN3, MLANA, MLH3, MOB1B, MPDU1, MPEG1, MRC2, MROH7, MROH9, MSTN, MTHFD1L, MUC12, MUC17, MUC21, MUC22, MUC4, MUC5AC, MUC5B, MUC6, MYBPC2, MYCBP2, MYNN, MYO1G, MYO5C, MYOM2, MYT1, N4BP3, NAV3, NBPF3, NCAM2, NDRG4, NDUFS2, NECTIN3, NEFM, NEU3, NFE2L3, NHS, NME7, NOP2, NOTCH1, NOTCH4, NOTUM, NPIPB11, NR2C1, NSMCE4A, NTM, NUCLEOLIN, NUP58, NUP85, NUSAP1, NXF1, OASL, OBSCN, ODF1, OGFOD2, OPHN1, OR10G2, OR10S1, OR11H12, OR1I1, OR1L4, OR1N2, OR1S2, OR2D2, OR2G6, OR2H2, OR2M3, OR2M4, OR51A4, OR51F2, OR6C4, OTOGL, OVCH1, P3H1, PABPC1, PABPC4, PARVA, PCDH12, PCDH15, PCDH18, PCDHB16, PCDHGB2, PCNT, PDHA1, PDZD9, PES1, PFDN6, PI4KA, PIGM, PIK3CA, PLD2, PLEKHG4, PLXNA1, PNOC, POM121L12, POTEG, POTEI, PPFIA1, PRDM16, PRKCH, PROKR2, PROM1, PRPF8, PRRC2A, PSD2, PSG4, PSG5, PSKH2, PSMD4, PTK7, PTPN5, PTPRT, PTRH1, PTX4, PVRIG, PXDN, PXMP2, QSOX1, RABGAP1L, RAD51C, RASSF1, RBM26, RCSD1, REC8, RELN, RELT, RESF1, RGMA, RHOH, RIC3, RIN3, RIPPLY3, RMI2, RNASEH2A, RNF167, RNF222, RPH3A, RPS6KA4, RPS6KB2, RPTN, RRH, RSAD1, RXFP2, RYR3, SALL3, SALL4, SBF2, SCML4, SEC31B, SEMA4F, SENP5, SERPINH1, SETDB1, SFI1, SGSM3, SH3KBP1, SH3PXD2B, SHROOM2, SIAH2, SIK3, SIRT7, SLA, SLAMF8, SLC22A13, SLC23A1, SLC26A2, SLC26A7, SLC31A2, SLC35G2, SLC38A10, SLC39A1, SLC4A1AP, SLC67A1, SLC7A8, SMOC1, SORBS1, SPATA13, SPATA31C1, SPATA31F1, SPDYE6, SPECC1L, SPHKAP, SPMIP7, SPN, STAT5A, STC2, STK35, STX11, STX4, SUMF2, SV2A, SYNDIG1, SYNE1, SYNGR3, SYNPO2L, SYT3, SZT2, TAC4, TADA1, TAF1C, TAF7, TAP2, TAS2R13, TBC1D5, TBX18, TBX5, TDRD6, TEKT2, TENM4, TEPSIN, TESMIN, TGS1, THBS4, THEM5, THEMIS2, THSD4, TIGD7, TMC7, TMEM144, TMEM178A, TMEM202, TMEM38A, TMPRSS6, TNC, TNFRSF21, TNN, TNXB, TP53, TPBG, TRAPPC9, TRIM44, TRMO, TRMT10C, TRMT112, TRPM2, TSEN15, TTBK1, TTC23L, TTN, TTYH1, TUBB8, TUBGCP6, TULP3, TYR, TYRO3, UBE2J1, UGT8, UMODL1, USP32, USP35, USP43, USP7, UVRAG, VAT1, VCX, VCX3A, VCX3B, VIRMA, VPS26C, VWCE, VWF, VXN, WDR11, WDR25, WFIKKN2, WNT10B, WNT4, YLPM1, ZBTB14, ZDHHC11, ZFHX2, ZFHX3, ZFP69B, ZFPM2, ZNF174, ZNF184, ZNF32, ZNF407, ZNF467, ZNF512, ZNF593, ZNF609, ZNF638, ZNF648, ZNF676, ZNF774, ZNF831, ZP3, ZSCAN2
Column: 41598_2025_86389_MOESM2_ESM.xlsx-Sheet1-Unnamed_5

Paper: PMC11742900
